Paper: PMC4633615
Source: Rummagene, which extracts columns of genes from supplementary tables. Genes are given as human symbols even where the study used another organism, and not in the table's order.

Column: srep16147.nxml--Gene
Caption: 10 genes from the common group between ‘migration’ and ‘cell movement’ are presented in **Table 2**  L. rhamnosus GG modulates the expression of genes involved in cell migrationCXCL2CXCR2CCL20EDN2TNFRSF18IGFBP3TNFCXCL10CortactinMAP3K13
Genes (9): CCL20 CXCL10 CXCL2 CXCR2 EDN2 IGFBP3 MAP3K13 TNF TNFRSF18
